Paper: PMC13737307
Gene lists read by software from the paper's tables and supplementary files (Rummagene). Names were converted to human gene symbols, whatever the organism studied; row order is not kept.

Column: 41746_2026_2991_MOESM2_ESM.xlsx-significant_immune_genes-Supplementary_Data_1_Significant_immune_genes_from_ImmPort
Genes (1786): TUBB2B, PIANP, KAT7, TNFSF18, DEFB124, GIGYF2, SIGLEC12, KLHL20, WFDC3, MYB, GCSAM, ULBP2, DAO, TLR8, FBXL15, TREM1, KLRF1, EDAR, SPN, SLAMF6, APCS, IL10RA, IL17RE, NHEJ1, FUT4, FLT1, UBE3A, THEMIS, ILDR2, FBXL3, GAPT, SIGLEC14, ICAM2, N4BP1, YWHAB, ZDHHC11, CPLX2, HERC2, TRAF6, MPL, TREX1, LTN1, RAB4B, FBXL4, UBA6, FCGR3B, DEFA1, CD34, SERPINB3, PTPRC, IRAK4, UBR4, CD177, ADORA1, IL7, FBXO30, IL22, SNAI2, SLC15A2, HCFC2, DEFB4B, KIF23, PLA2G2A, CXCL3, BTN2A1, GH2, ASB5, ARSB, GPR84, EOMES, BLMH, LRRC17, BST1, NCR1, RHOH, HLA-G, USP20, CLDN18, DEFA6, UBE2U, F13A1, POMC, EIF4E2, CCR2, DCLRE1C, SP100, GPR17, DOCK11, PDCD1, PDGFB, TXNDC5, INS, FGF2, IL12A, GRB2, IGLL5, IFNA17, HCK, MTAP, MCOLN2, HSPA1L, RAB7A, CD79B, WDFY4, ULBP1, XRCC5, POU2AF1, MS4A2, ATP6V1B2, BIRC3, RHOF, PSME4, UBD, TAB1, UBC, WSB1, RNF111, ZDHHC1, CD300LB, EBI3, SMCR8, PPP2R5B, ATP6V0A2, MAP3K8, C6, EIF2B4, CASP1, TIPE2, CAMP, HERC5, PTGDR, CUL5, MYO1G, FPR1, TRAF3IP3, TRIM35, AP1S2, PSMB11, MS4A3, PIK3CG, CKLF, PGRMC1, CLEC4C, TIGIT, STXBP3, REG1B, LAG3, IL13RA2, APBB1IP, MUC3A, TRIM4, DEFB134, GPR68, RAB37, MASP2, BMP4, CLEC4A, KBTBD8, FFAR2, PPP2R5C, EFNB3, HDAC4, TCF7, FBXO44, CASP8, PLA2G2E, CD2, IRAK3, GNL1, FGL1, SCRIB, KLC1, SERPINB2, TFEB, SCN11A, IL20RB, SCG2, IL38, CYP7B1, FGB, MYO5A, CD40LG, SPINK5, S100A12, VRK3, HOXA7, SEH1L, PLA2G1B, MUC15, CLEC10A, ERMAP, PMAIP1, NME2, PTK2B, BPIFB4, LAT, RAB10, SUCNR1, CEP63, INHA, KLHL5, IL2RB, IFNAR2, NCR3, TLR6, ACTB, ICAM4, STAT5B, PRSS3, BATF3, CD1E, METTL3, AIM2, FBXO41, NOS2, PRDX1, VNN1, PPP2R3C, RFTN1, PRG2, ZDHHC18, C1R, ZBTB46, PLAU, TRIM9, CCL4L1, CLEC4M, EIF2AK4, MIA3, CHUK, IFNLR1, IL27, SEC61A1, EIF4E, IL33, TNFRSF14, PRKCQ, ATP6V0D2, ARIH1, FFAR3, TLR7, ANAPC10, NKIRAS1, JAM2, PDCD1LG2, TNFSF15, KITLG, DEFB121, STK39, RNASEL, RNF220, SFRP1, GSTA2, DOCK1, TRIM2, NR1H3, SIRPB1, MME, ANGPT1, MPO, IL7R, MUC21, IL36RN, GRB10, CST9, ICAM3, POLR3B, HACE1, GPS2, KLHL6, MUC17, LIF, FBXL16, LRSAM1, ASB1, IFNA10, CPPED1, SVEP1, COL1A1, NUP43, ORMDL3, NFKBIZ, TNFSF9, ASB9, RAB8B, CD6, TRIM50, IDE, CBLB, EIF4G2, TNFSF14, LOXL3, ONECUT1, PGLYRP1, MRC1, PVRIG, IFNW1, CD93, TAPBP, KMT2A, DLG1, LRR1, MMP25, KLHL22, MMP12, XKR8, BRWD1, VTN, TMIGD2, RNF217, A1BG, DSC1, SPON2, GP2, CXCL8, DUSP10, BLK, DEFB103B, EXOSC6, TSPAN32, NCF2, KLRC4-KLRK1, SH3RF1, FPR2, SKAP1, UBE2V1, PKNOX1, TNFSF12-TNFSF13, REG3A, C4BPA, LCP2, FLNA, IL20RA, DENND1B, HSPA2, MUC12, PTPN22, HECTD1, RAB9B, C9, CXCL6, DNASE1L1, PIAS1, IRF8, ADTRP, LGALS2, JAG2, ADIPOQ, CX3CR1, HSP90B1, CTSE, ATAD3B, CLEC2B, VPREB1, NUP37, TUBAL3, DEFB126, TSLP, LY96, IL1RAP, CD80, WASF1, RIN3, VIM, PDP2, ARG2, DEFB116, C5AR2, GPHRB, SIGLEC1, IL36B, TNFSF4, OTUD7B, NR1H4, MASP1, BCR, MR1, MUC13, TTR, MAOA, CLEC12B, CD38, CRP, MAPK12, S1PR1, FRK, RBBP6, CFHR3, DEFB114, MIB2, SIGLEC9, SNAP25, KPNA7, HAMP, C8B, YWHAZ, CFD, ASB17, ITGA1, MMP28, BMX, DOCK8, ACTG1, SLC2A5, AGER, RABGEF1, CHRNB2, MTHFD1, WFDC11, GCNT4, ALDOC, NONO, LNPEP, TRIM71, RBM14, PLA2G6, CARD11, LRRC19, PTPN5, SPSB4, SOX2, TRIM31, DYNC1LI1, ATG7, FBXO31, APOA2, FBXL13, ICOSLG, PLD2, CCL7, NKAP, NUP107, SLC46A2, COLEC10, ADORA2B, KDM5D, C8A, CDC26, PTGS2, SOCS2, PECAM1, MERTK, HTN3, TRIM48, BPIFB6, ZC3H8, IL4R, CD160, HLA-E, TUBB8, NPY5R, FGG, CTLA4, KRT1, KLHL13, IL18RAP, FANCB, SMAD7, TMEM178A, TOLLIP, THOP1, RAP1B, PYHIN1, IFNL2, DUSP7, AP2A2, TCN1, FOXF1, IL24, ASB8, NEDD4L, MEX3C, DEFB104A, PRKCB, RIPK3, LYL1, ASB16, TNFRSF17, SEMA4A, CD300LF, LEP, DEFB118, NOD1, IL22RA1, PSMC6, IFNK, NOS3, JUP, DHX36, XCL2, CACNB4, ULBP3, USP38, PPP3CA, IL25, HRG, OLFM4, DNM1, IL1RAPL1, SIGLEC5, ARHGAP9, ITGAL, CD28, RILP, GLIPR1, PLCL2, TNFSF13, SIGLEC10, C5, BPI, KCNAB2, FCN3, CCL16, SPSB2, KRAS, HNRNPF, LAMTOR3, STAT4, KPNA1, CCL22, BTNL9, SFTPA2, RAET1E, MUC5B, PLCB1, ASB11, DEFA5, UBR2, IL31RA, CD19, B4GALT1, HP, UBE2F, UBE2V2, COMMD3, CCL3, NLRC4, MEFV, CISH, CD180, GPR183, JAK2, SERPINA3, EEA1, BOLA2, CALML5, MYO10, PELI3, SIT1, IL22RA2, TNFRSF13C, LGALS9B, KCMF1, CFHR5, ANAPC1, CD300C, IFNA13, C1orf35, CSF2RB, TNFAIP6, ATP6V1E2, BLNK, FLT3, PTPRJ, GHR, ADAM10, DEFB127, SP3, SCIMP, FBXO11, DUSP22, CNTF, CACNA1C, SPACA3, CENPE, ZFP36L1, FBXO9, RNF168, GAB3, BCL11B, DEFA3, IL36R, DCSTAMP, CCR9, CD58, HPSE, IL5RA, PSMC1, BATF, HHEX, SIGLEC6, PGLYRP2, LPXN, ITCH, LNX1, TRIM63, CNN2, GRN, CD22, CCR6, LILRB2, PIK3R1, IFI30, ATP6AP2, IL31, PDE4B, NANOG, CTSV, MAP3K7, FBXO10, CFHR1, RNF123, MAPK7, PSTPIP1, PIGR, TPP2, MAD1L1, XRCC4, ITFG2, PTPRB, PPBP, SENP7, TRIM37, SAR1B, ZEB1, GPER1, TNFRSF6B, CD68, CMKLR1, ATP6V1C2, CCR4, MAP3K14, SLIT2, CR2, PTGER4, TRAT1, MICB, DEFB115, ZBTB16, UNC13D, ARF1, AP2M1, CFHR4, PDE5A, SNAP29, CDH26, APOB, LST1, IKBKG, CD207, ASB18, FYN, MAPK8, IFNA7, SLC15A4, RBPJ, GFER, MAP2K4, CASP4, ZNRF2, KLHL42, SKAP2, POLR3K, LMBR1L, TNFRSF8, TRIM39, EPG5, SEC61A2, ASB10, SIGLEC15, F2, IRF5, CEACAM8, BOLA2B, CCL18, TUBA8, GPR18, COL1A2, MICA, USP15, C4A, ITLN1, TRPM2, MOG, CXCL2, IL26, PTPN14, INPPL1, TRIM34, GPR55, ITGAX, PTPRZ1, VAV3, ABI2, KIR2DL3, FBN1, LMO7, KLHL2, GBP5, KCNJ8, HSPA6, MAPK10, IL17RC, PIK3R2, TLR1, IL17C, FBXL8, CNTFR, DEFB119, ADORA2A, PTAFR, TGFB1, TRIL, TUBB2A, TRPC1, TIFAB, CAV1, TRAIP, CLEC6A, DEFB123, MSMP, PREX1, DAPP1, HEBP2, FBXL20, PLA2G2D, WFDC10A, TYRO3, MAPK11, MMP8, SH2D1B, CXCR1, SELL, IFNL1, ROR2, MANBA, LPO, LILRB3, HDAC9, RUNX1, ANAPC4, CANX, IL2, IL17F, AICDA, MGAM, EPPIN, FCRL1, IL1B, BTNL2, DEFB105B, TRIM55, CD79A, TRIM36, NHLRC3, KLRF2, DNAJC13, BTLA, C5AR1, FBXW10, RNF170, DOCK10, PDE12, GPNMB, RBX1, LILRA5, BAG6, FOLR3, KLHL21, IL13, RNASE3, CSF2, LRP1, TRIM17, RNF25, NLRP12, PTPN2, ITGB6, ORM1, FCAR, CAMK2A, TLR9, SEC14L1, SELE, WNT3A, TNFRSF11B, SFTPD, UBASH3B, RLIM, PRTN3, SAMSN1, AP1M1, CH25H, XAF1, ATP8B4, DDX3X, CLNK, RAP1GAP2, WNT10B, CLEC2D, PRAM1, TRIM6, TNFRSF25, KIR2DL4, CYLD, KLRC2, KIT, POM121, WIPF3, DBNL, NEDD4, KIF5A, EIF4E3, XCL1, EIF2S3, EIF2B3, CEACAM6, KLRK1, AIRE, POLR3D, FANCC, NUP50, CARD8, HSPA8, PSMA6, GBP7, TUBB3, DEFB105A, DSG1, TREML1, KCTD6, PILRB, NR1D1, PILRA, EIF4G1, IFNA2, CCNF, AQP8, GLI3, IKBIP, STAP1, TRIM38, ATP11B, ABL2, COLEC11, SPAG11A, RAG1, EVL, TNFSF13B, KIR3DL2, FLT3LG, STAT5A, RAB33A, OPRD1, RAB7B, NFATC3, CCL4, CXCL13, ICAM5, BPIFB2, FBXO15, PRF1, UBE2D1, IL18R1, SH3GL2, DHX9, CD96, TRIM45, SNCA, ROCK1, ADA, MUCL1, CD84, PLA2G10, QPCT, TUBB4A, CD8A, OTULIN, PSMA2, FBXW2, DYNC1I1, FABP5, TRIM3, HFE, PRKACB, DMBT1, IL37, PRG3, SIGLEC11, IL12B, CCL25, EDA2R, PPP2R1B, CCR7, LACC1, KCTD7, RNF8, RNASE8, ITGB7, FANCE, PLA2G2F, RPS6KA1, CD83, MRGPRX2, PRKG1, FBXL7, UMOD, AGA, IFNA16, IFNA6, CCL26, TGFB3, GPR32, SUGT1, CEP290, THBS1, CCL15, APOD, RASGRP2, PADI2, CD1B, RAB44, PDIA3, MAPT, IL21R, MFNG, XG, DEFB4A, MYH9, TSC1, CAPZA3, USP44, CXCR5, IL11, ALOX15, CIITA, DET1, ITK, IL10, DEFB106A, NFATC2, LIME1, PLD1, TNFSF8, MCL1, AP1G1, RC3H1, FCRL3, CRLF1, FBXW7, CHGA, GALP, CNR2, CD226, FASLG, FNIP1, NLRC3, NOD2, GLMN, MMP3, RABL3, CCL11, LGALS1, TRIM5, PGLYRP3, CRLF2, WNT4, PIK3CD, CARTPT, SFTPA1, DPP4, HSPD1, CD5, ATOX1, CPN1, DPEP1, KIF3C, SLAMF7, UBA5, FANCA, LYPLAL1, IAPP, KIFAP3, TMEM229B, RASGRP3, IL15RA, GRAP2, TRAF2, HAVCR2, IHH, UBA1, XDH, FN1, TNFRSF11A, FSTL3, WAS, POLR3H, SH2D1A, BPIFA2, STX4, PIBF1, OSBPL1A, LFNG, DCTN6, CNR1, UNKL, PSMD2, PRL, CX3CL1, AMBP, PRR5, IL19, TUBA3C, IL12RB1, FBXL18, FOXP1, SPTA1, IL3, WIPF1, NLRP10, NUP93, SH2B2, MAFB, CRTC3, DEFB129, CLEC7A, RAG2, MALT1, IKZF3, FCER1A, EDN2, SIGLEC8, MSH3, PLEKHA1, KLC4, PLA2G5, RAB3B, IL1A, TUBA3D, DLL4, LY86, RAET1G, LGALS9C, NTRK1, TLR4, LAX1, PAX5, RNF34, CAMK2G, THOC5, UBE2D4, SIAH1, SMAD3, KLHL25, ELANE, IQGAP2, SERPINB4, TBK1, VPREB3, CCL3L3, TNFRSF13B, FANCF, GAN, RAB31, SLCO4C1, FER, REG3G, EDNRB, CXCL5, COL3A1, BCAR1, TNFRSF4, ASCL2, KBTBD7, CR1, CDK6, ORAI2, LAT2, SLC2A3, BIN2, GPR33, KIF2B, RHOA, WDR41, PPP3CB, AP1S3, VCAM1, CLEC5A, TOM1, NFASC, PIK3CB, FCGR1A, APOA4, EPS8, UBE2W, GH1, DEFB108B, DTX1, OTOP1, IL4, FBXO40, ARTN, FOXO1, FCN1, PAWR, DEFA1B, IL34, MLH1, IDO1, NFATC1, ATP7A, LILRA4, POLR3F, CRISPLD2, NEDD9, CLEC4G, BATF2, IRGM, TPR, RORC, PANX1, NUP88, CD33, ATM, CDC27, ZPBP2, CD200R1, IL17A, SCGB1A1, MNDA, ZNRF4, TREML4, EPX, CCR5, SPNS2, PRKACG, TMEM106A, TRAF3, TNIP3, GPR174, PGLYRP4, CALCA, ANG, HHLA2, LILRA1, NLRP6, ALPK1, LEPR, TRIM69, PSMD9, ICOS, DYNC1LI2, NCKAP1L, INHBA, COL2A1, WFDC12, CDH17, IFNA1, PRLR, CAMK4, MYH2, TF, KIF2A, P2RX1, PSMA8, SOX11, IL5, RNF135, NCKAP1, ITGB1, ENTPD7, RNF216, ENPP3, GBP6, CD1C, EXO1, CCL21, TXK, RNASE7, PTPRN2, DEFA4, DCD, SERPINB12, CR1L, FBXO22, MUC5AC, IL17D, CASP9, OSM, CST9L, KLHL41, PAK3, HSPA5, KLHL11, LILRB1, GZMB, KBTBD6, CRACR2A, IRS1, RHBDD3, TUBB1, DEFB113, PPP2R5E, JAK3, SEMG1, UBE3D, EMILIN1, CD244, ITPR1, MEF2C, ABCA13, FBXO27, RNF125, CNOT7, CSF3, KIF26A, PIK3C3, CLEC12A, FCN2, PLAC8, SEC24A, KLRG1, IKBKB, HLA-DQB2, CD1A, RNF130, FGR, INPP5D, TRIM11, FBXO17, MUC6, C4BPB, NUP160, MAPK9, IL6, RNF14, FZD5, HERC1, PSG9, AP3B1, TNFSF11, SFPQ, FKBP1B, SEC23A, PIKFYVE, NCR3LG1, HECW2, SEC24D, CD300E, TRIM62, GPR15, WFDC10B, MAP2K6, MBL2, FBXL22, CYSLTR1, GPLD1, DRD2, HSP90AA1, SLC12A2, PHF14, LBP, NPEPPS, VCP, NBL1, BTN1A1, PF4, KBTBD13, IL20, WFDC5, EPPIN-WFDC6, TNF, TLR3, HSP90AB1, NF2, CCL23, TAB3, LAIR1, NAIP, PPM1B, IFNA21, BMP5, GATA3, CSF3R, ZNRF1, MATR3, TLR10, STK11, CD3D, PAG1, MUC4, RICTOR, RAPGEF3, ATP6V0A1, CD101, LEAP2, IL12RB2, RNF115, S100A8, CHRNB4, KIF18A, CASP10, P4HB, MOSPD2, IL1RN, NDST2, SH2B3, BECN1, MAP3K1, PGM2, POLL, JAM3, CFP, HRNR, CD209, IL23A, LONRF1, ITGAM, RANBP2, WASF3, RAPGEF4, CTNNB1, DOK3, BTN2A2, HNRNPA2B1, KLHL3, UBE3B, TNFRSF18, HK3, DUSP4, LRFN5, CD27, LILRA2, CTNNBL1, FCER2, TIFA, ZBP1, PLCG2, ATP6V1D, TMED7-TICAM2, XRCC6, EPHB2, STK10, ATP6V0A4, RAB3C, ITPR2, RAP1A, TLR2, AGL, NF1, CEBPA, IRAK2, GREM1, BRAF, CFH, TRPM4, IL11RA, SEMG2, HLX, ASB2, EIF2B2, CEACAM1, LAIR2, MAP3K3, RC3H2, WDR37, NCR2, CXCR2, CHIT1, GNLY, CST7, DEFB107A, PDE4D, NOS1, NIT2, FUT7, NKX2-3, IRF4, PSMD6, DEFB106B, DEFB135, TRIM46, WNK4, RPS6KA3, RAB24, HVCN1, AHSG, PMS2, POLQ, POLR3GL, SYNGR1, COLEC12, ZP3, CYFIP2, ASB15, IL18BP, GATA2, KLC3, ACE, RORA, LTB, PIK3AP1, PLK2, ASB7, NCF1, SLAMF9, PLA2G3, SOS2, TRIM7, ARG1, ISG20, SLC11A1, IFNA14, RAP2C, CCL19, SLA2, SH2D2A, PIK3CA, CAMK2D, TRIM8, GPATCH3, FANCM, ARMC8, RNASE2, CLEC2A, SLAMF1, TARM1, IL33R, CSH1, CPN2, SEC24B, IFNA8, BTK, IL36A, CCL13, OPRM1, WWP1, SPRR2A, SURF4, PPARG, IFNA5, LTF, CD274, RASGRP1, OSCAR, EIF4A1, SASH3, IL3RA, FCGR2B, CTSG, PLCG1, ASB14, TOX, PSMD14, CD3G, CACNB3, BTNL3, BACH2, KIR3DL1, RAB3A, PTPN9, GCA, EXOSC3, CSF2RA, DUS2, ZFP36L2, ATF2, COMMD9, LILRB4, IL17RB, S100A7, RASSF5, IFNL3, DYSF, IL16, DCST1, KPNA3, GPHRA, PRKCE, IL18, ATP11A, DNM3, GRP, SLC39A3, MEF2A, DHX58, NR4A3, EDN3, CCL1, WFDC9, APAF1, POLR3A, OLR1, FBXW12, CCL8, DHRS2, PSEN1, PIK3R4, DNASE1L3, RET, MORC3, MCEMP1, CXCL12, CCL20, FBXW8, PPIE, ATAD5, DEFB107B, CAMK2B, REG1A, KPNA5, DEFB103A, FANCL, IFNA4, IL9R, RUNX2, KHDRBS1, PLG, NMBR, FGL2, GALNS, CHD7, BTNL8, POLR3G, GPR75-ASB3, KLRD1, SCNN1B, PTPN7, KIF4A, SIKE1, HELLS, TUBA3E, PURA, RNASE4, RCHY1, CREB1, DZIP3, DBH, NLRP4, CHRNA4, ORM2, CEACAM3, CA1, ERAP2, ADAR, SLA, BANK1, CBL, BTRC, REL, ARMC5, KIR2DL1, UBE4A, TWIST1, CRTAM, RAET1L, SHC1, PSAP, RNF182, RNF144A, SLC27A2, IL9, ITM2A, PTPN13, GPAM, IL15, CALR, SLAMF8, NLRP1, ARHGEF5, CD36, MCM3AP, MADCAM1, PTPN4, MSN, NUP155, KLRC3, LIG4, PF4V1, CLEC4D, NCAM1, TNFRSF9, TUBA1B, ZAP70, TIRAP, ACTR2, ZFPM1, NCF4, SHH, RPS6KA5, NUP35, NFKBID, UBOX5, RNF6, KIF4B, DNASE1, HERC3, AZU1, CD300A, WNT1, SARM1, LRCH1, EDA, SPHK1, HLA-DOB, CD3E, JMJD6, ART1, CDK13, CD300LG, DCTN5, TREML2, RAB27A, RBSN, TRPV1, S100A7A, DEFB104B, CCL14, FLG2, IL17RA, ERCC1, C1S, VAV1, HTN1, CPB2, ELMO1, NLRC5, IGLL1, CARD9, SOCS6, TBX21, KLRC1, SMURF2, SVIP, ZNF675, SWAP70, CD247, ATG14, CLPB, GZMM, TIMP2, TICAM2, TRIM68, MS4A1, SIGLEC7, SOCS5, CUL2, UBASH3A, HECTD2, TMBIM6, PDPK1, KIF3A, BCL2, IL1R2, CLEC4E, CACTIN, GAL, ITGA4, CAP1, TLR5, HCST, IL21, LILRB5, RAB11FIP2, ITGA9, ASB12, MSH6, RASGRP4, DLL1, FZD8, ARIH2, C8G, CD70, SEC22B, S100B, UBR1, APP, DEFB110, CD300LD, MID1, STK11IP, POLR3E, P2RX7, PROS1, IREB2, PLD4, KLRC4, FGA, IFNE, BPIFA1, LCK, PKP1, POU2F1, COL17A1, MUC7, MMP2, RPS6KA2, DEFB136, STX1A, GHDC, LTA, DDT, DOCK2, SERPINB10, TTLL1, HERC4, GMFG, BPIFB1, NLRX1, AMPD3, FOXN1, HUWE1, FCRLB, IL2RA, IRF9, CCR1, FZD9, IFNG, TEC, ATP8A1, TRIM10, SHB, CUL3, HMOX2, CRISP3, ATP6V1G3, ATG12, TBC1D10C, LYST, XIAP, HGF, TNFSF12, DEFB125, RETN, MMP1, THEM4, FOSL1, ASB4, NLRP3, POLR2F, TESPA1, CTSK, CCL24, IFNB1, CHST3, KIF15, WFDC13, CD86, RAB5B, CFHR2, FBXO4, UBE2H, ACAA1, CCT8, ZBTB1, EDARADD, TRAF3IP2, FOXP3, CD8B, POLB, TGFB2, MRC2, IL40, IL23R, LIFR, S100P, GRAMD4, CYP19A1, SPAG11B, NFAM1, TRIM32, AKT3, PTPRO, SERPINB9, TRIM41, ATP6V1G2, KLRB1, IL36G, CD1D, ENPP4, DEFB132, DEFB128, CDA, SNAP23, MILR1, CCL17
